Source: Rummagene, which extracts columns of genes from supplementary tables. Genes are given as human symbols even where the study used another organism, and not in the table's order.

Genes (5): CCL2, CCL5, IL13, IL17A, IL6
Column: MI2022-1061658.nxml--Cytokines
Caption: indicators (AUC > 7.0, P < 0.05) (Figure 2). Detailed parameters are displayed in **Table 3**  ROC analysis results of different cytokines for predicting CRSwNP recurrenceEotaxinG-CSFIFN-αIL-13IL-17AIL-6MCP-1RANTES

Genes (17): CCL2, CCL27, CCL5, CCL7, IL10, IL13, IL15, IL17A, IL18, IL2, IL3, IL4, IL5, IL6, IL7, IL9, TSLP
Column: 1061658.f1.docx-0-Table_S1_Circulating_30_cytokines_abbreviations_and_statistical_descriptions_pg_ml_1
Caption: Table S1: 1, circulating 30 cytokines, abbreviations, and statistical descriptions (pg/mL)  Click here for additional data file

Paper: PMC9534722
